Paper: PMC12079957
Source: Rummagene, which extracts columns of genes from supplementary tables. Genes are given as human symbols even where the study used another organism, and not in the table's order.

Column: 13058_2025_2040_MOESM2_ESM.xlsx-Supplementary_Table_2-Supplementary_Table_2_Antibodies_used_for_flow_cytometry_profiling_of_early_passage_fibroblasts_and_polarized_macrophages
Genes (16): ALCAM ANPEP CD109 CD14 CD163 CD34 CD36 CD4 CD80 CD8A CD93 DPP4 MRC1 NT5E PTPRC THY1

Column: 13058_2025_2040_MOESM2_ESM.xlsx-Supplementary_Table_3-Supplementary_Table_3_Top_30_differentially_expressed_genes_in_CD105_fibroblasts_CD105_signature
Genes (30): ADAMTS15 ADAMTS2 ADAMTS5 ADAMTS7 ARHGAP24 CPE CPM CRLF1 CYGB EBF1 EGFLAM ENG FBLN2 IGF2 INPP4B KCND2 LAMA2 LRRC32 MEDAG MEOX2 NMNAT2 NOTCH3 NPAS1 RORA SCUBE3 SIDT2 SUSD2 TBX15 TEK THBS2

Column: 13058_2025_2040_MOESM2_ESM.xlsx-Macrophage_polarization_factors-Molecule
Genes (6): CSF1 CSF2 IL13 IL4 IL6 IRF6
